Gene lists read by software from the paper's tables and supplementary files (Rummagene). Names were converted to human gene symbols, whatever the organism studied; row order is not kept.

Genes (222): ADAMTS1, AIF1L, ANLN, APOBEC3H, ARTN, ASGR2, ATP2C2, AURKA, AURKB, AXL, BIRC7, BMP4, BRCA1, BRCA2, BTN1A1, C1RL, C1orf210, CALCR, CAPN6, CARD11, CASP8, CAV1, CCN2, CCNE1, CD1D, CD300A, CD34, CD40, CD53, CD74, CD79B, CD9, CDC25C, CDCA8, CDH1, CDK1, CDK2, CEACAM1, CENPW, CHEK1, CHEK2, CKS2, CLDN11, COL16A1, COL1A1, COL6A5, CTHRC1, CTSH, CTSV, CTSZ, CXCL12, CXCL6, CXCR2, CYP2B6, DDX60, DES, DPP4, DSC3, DSCC1, DSG2, E2F1, E2F7, E2F8, ECT2, EPHB4, ERBB2, ESPL1, ESPN, F11R, F2RL1, FANCI, FCGR2A, FEN1, FLT1, FOXD1, FOXH1, FOXL2, G3BP1, GC, GJA1, GSTM5, GTSE1, H3C7, HELLS, HFE, HLA-DMA, HLA-DPA1, HLA-DPB1, HLA-DQB1, HLA-DRB1, HLA-G, HMGA2, HMSD, HPN, HPSE, HSPA1A, HSPA2, HTATIP2, ICAM2, IDO1, IER3, IKBKE, IL17RC, IL18, IL21R, IL4R, INPP5D, ITGA2, KANK2, KIF14, KIF20B, KIF4A, KLK7, KLK8, KNL1, LAMC2, LBP, LCK, LEFTY2, LHX4, LIF, LRIG3, M1AP, MCM8, MIS18A, MPZL2, MYH11, MYH9, NCAPH, NDC80, NEK2, NFATC4, NFE2, NFKB2, NHERF1, NKX3-1, NODAL, NOS3, NTF4, OAS3, OSMR, PAWR, PCOLCE, PF4, PF4V1, PGR, PHLDB2, PIK3CD, PIK3R6, PKMYT1, PLA2G2A, PLAU, PLK1, PMAIP1, POLD1, PRDM1, PRDX1, PRIM2, PROM1, PRSS21, PTAFR, PTK6, PTPN6, PTTG1, RAI14, RARG, RARRES2, RCC1, RCSD1, ROR2, RREB1, RRM2, S100A10, SALL4, SCNN1B, SDC4, SERPINB4, SERPINE1, SETSIP, SFRP1, SFRP2, SH2D2A, SIX4, SKA1, SLC26A6, SLC39A4, SNAI1, SNAP23, SYCP1, SYK, TACC3, TBX3, TBXT, TEK, TERF1, TEX15, TFAP2C, TGFBR2, TGFBR3, TGIF1, TIMELESS, TMEM102, TNFRSF10A, TNFRSF10C, TNFRSF8, TOM1L1, TRPA1, TTK, TTLL6, TYMS, UBE2C, USH1C, USP44, VILL, VWA2, WNT3A, XRCC2, ZBTB7B, ZC3HAV1, ZIC2, ZIC3, ZIC5
Column: mmc2.xlsx-Table_S1B-Unnamed_40

Genes (233): ABRAXAS1, ACAA2, ADAMTS14, ALX1, ANLN, ANO1, APELA, APOBEC3D, ARTN, ATOH1, AURKB, B4GALT1, BCL2L12, BMP4, BRCA1, BRCA2, BST2, BTN1A1, BUB1, C1R, C3, CA9, CALCA, CALCR, CASP10, CASP6, CASP8, CAV1, CCN2, CCNB1, CD300A, CD4, CD74, CDC6, CDH1, CDH3, CDK1, CDK18, CDX4, CENPA, CENPF, CENPH, CEP55, CFTR, CHEK1, CHEK2, CHMP4C, CLDN4, CMKLR1, COL18A1, CRIPTO, CSPG4, CTSC, CTSH, CTSV, CXCL1, CXCL12, CXCL5, CXCR2, CYBA, CYP11A1, DDX60, DNMT3B, DPEP3, DPP4, DSC2, DSC3, DSG2, DSP, E2F1, E2F8, EBI3, ECT2, ELF3, EPHB4, ERBB2, EXO1, EZR, F11R, F2RL1, FBXO43, FCGR2A, FES, FLNA, FLT1, FLT3LG, FOXH1, FOXL2, GAL, GATA6, GJA1, GMNN, GTSE1, H2AZ1, H3C7, HASPIN, HAUS4, HELB, HERC5, HES3, HFE, HHEX, HJURP, HLA-DOA, HLA-DPB1, HLA-DQA1, HLA-DRB1, HLA-DRB5, HMGA2, HTATIP2, ICAM3, ICOSLG, IDO1, IER3, IFITM3, IL23A, IL4R, IRF8, ITGA1, ITGAD, ITGB4, KANK2, KIF11, KIF20A, KLK5, KLKB1, KNL1, KNTC1, KRT19, LAMC3, LBP, LCP1, LYN, MAD2L1, MARVELD3, MIS18A, MYH11, NASP, NCAPH, NCR1, NFATC4, NFE2, NID1, NLRP12, NODAL, NOS3, NR1I2, NUSAP1, OCLN, OIP5, ORC1, OSMR, OVOL1, OVOL2, P2RY2, PCLAF, PCSK9, PDCD1, PDE6G, PF4, PF4V1, PGR, PIF1, PIK3R5, PLAU, PLAUR, PLEKHF1, PLK1, PRDM1, PRG2, PRKCQ, PRKD2, PROM1, PRSS8, PSMB8, PTAFR, PTTG1, RASGRP4, RCC1, RCC2, RECQL4, RFWD3, RGN, RHBDF1, RHOD, ROR1, ROR2, RREB1, RUNX3, SALL4, SCN5A, SERPINA5, SERPINB9, SERPINE1, SFRP1, SFRP2, SH2D2A, SINHCAF, SIPA1, SKA3, SLC7A7, SMO, SNAP23, SOX15, SPAG5, SSH3, STIL, TBC1D10C, TBX3, TBXT, TERF1, TGFBR2, THOC6, TJP2, TMEM102, TMPRSS2, TNFAIP8, TNFRSF10A, TNFRSF11A, TNFSF13, TP73, TRDN, TRIM25, UCP2, UGP2, VAV1, VILL, WNT3A, XIRP2, XRCC2, YAP1, ZIC5, ZWINT
Column: mmc2.xlsx-Table_S1B-Unnamed_41

Genes (234): ADAMTS4, AIF1L, AJUBA, ALX1, ANKRD1, ANO1, APOBEC3F, ARHGEF5, ARL11, ARPC1B, ASPM, BIRC7, BLM, BMP4, BORA, BRCA1, BRCA2, BRIP1, BTN1A1, BUB1, BUB1B, C1R, C3, CACNA1F, CASP6, CASP8, CAV1, CCL26, CCN2, CCNA2, CCNB1, CCNB2, CCNE1, CD1D, CD34, CD4, CD40, CD74, CD9, CDC20, CDH1, CDH3, CDH5, CDK1, CDK2, CDX4, CEACAM1, CENPF, CENPI, CHEK1, CHST4, CKS1B, CLSPN, CMKLR1, CR2, CTNNAL1, CTSH, CTSZ, CXCL12, CXCL3, CXCL6, CYP2J2, CYP4F22, DIAPH2, DLGAP5, DNMT3B, DPEP1, DSG2, DSN1, DSP, E2F7, E2F8, EBI3, ELF3, EPAS1, ERBB2, ESCO2, F2RL1, FANCI, FBLN1, FES, FLT1, FOLR1, FOSL1, FOXL2, FREM1, FREM2, FZD5, GATA6, GINS4, GIP, GJC1, GRHL3, GTSE1, H3C7, HELLS, HES3, HESX1, HHEX, HLA-DMA, HLA-DPA1, HLA-DQA1, HLA-DQB1, HLA-DRB1, HLA-DRB5, HLA-G, HMGA1, HPN, HSD11B2, ICAM4, IL23A, IQGAP3, IRF4, ITGAM, ITPR3, KDR, KIF11, KIF14, KIF20B, KIF23, KIFC1, KLK6, KLKB1, KNTC1, LBP, LYN, M1AP, MAD2L1, MIS18A, NCAPH, NCR1, NEK2, NFATC4, NFE2, NFKB2, NHERF1, NID1, NKX3-1, NODAL, NOS3, NTS, NUP37, OAS3, OSMR, OVOL1, OVOL2, P2RY2, PACSIN3, PAPSS2, PAWR, PCLAF, PCNA, PDPN, PF4, PF4V1, PGR, PIK3CD, PIK3R6, PLA2G2A, PLAUR, PLD2, PLEKHG6, PLK1, PLXND1, PODXL, POLR3G, PPP2R1B, PRDM1, PRKCQ, PSMB9, PTAFR, PTPN6, PTTG1, PZP, RAB13, RARG, RARRES2, RASGRP4, RCC1, RCC2, REST, RFWD3, RGN, RNF135, ROR2, RREB1, RUNX3, RYR1, SALL4, SERPINA5, SERPINB9, SERPINE1, SERPINH1, SFRP1, SFRP2, SGO2, SH2D2A, SINHCAF, SLC2A9, SLC39A1, SLC7A7, SNAI1, SOX17, SPINK1, SPN, SSH3, STIL, SYCP1, SYDE1, TACC3, TCF15, TEK, TERF1, TGFBR2, TIMELESS, TNFRSF11A, TOP2A, TPSD1, TRIM14, TRIM38, TRPA1, TRPV4, TSPYL5, TTK, TUBA4A, TYMS, UGT3A2, USH1C, USP44, VASP, VIL1, WNT3A, ZC3H12A, ZC3HAV1
Column: mmc2.xlsx-Table_S1B-Unnamed_42

Genes (218): ALX1, ANKRD1, APLF, APOBEC3H, ARHGEF5, ARPC1B, ASPM, AURKB, BANK1, BCAM, BLM, BNC1, BRCA1, BRCA2, BUB1, BUB1B, C1R, C3, CA9, CALCA, CASP8, CAV1, CCL28, CCN1, CCN2, CCNB1, CCNB2, CD1C, CD34, CD4, CD40, CD70, CDC25C, CDC42EP5, CDC6, CDCA5, CDH1, CDH5, CEACAM1, CENPA, CENPF, CFTR, CHEK2, CHMP4C, CHST4, CKS1B, CKS2, CLDN7, CLEC4D, CLRN1, CNN1, CNN2, CRIPTO, CTHRC1, CTSC, CTSH, CTSV, CXCL12, CYBA, DIAPH2, DOCK5, DPP4, DSP, DTL, E2F1, E2F8, ECSCR, EPHB4, ERCC6L, ESCO2, ETS1, F11, F2RL1, FANCD2, FANCI, FBLN2, FBXO43, FCGR2A, FGFBP1, FOLR1, FOXA2, FOXH1, FOXL2, FREM2, GATA5, GINS1, GJA1, GJB2, GPSM3, GRHL2, GSAP, H1-3, H3C7, HASPIN, HEYL, HLA-DMA, HLA-DOA, HLA-DPA1, HLA-DPB1, HLA-DQB1, HLA-DRA, HLA-DRB5, HLA-G, HMGA2, HMSD, HSPA2, ID1, IDO1, IER3, IKZF3, IL21R, IL23A, IL4R, ITGAX, KIF11, KIF18B, KIF20B, KIF23, KLK10, KLK8, KNL1, LBP, LIF, LPO, MAD2L1, MARVELD2, MIS18A, MIS18BP1, MLKL, MLPH, MPZL2, MYD88, MYH14, MYO1E, MYOZ1, NANOG, NFKB2, NHERF1, NKX3-1, NLRP10, NLRP2, NMI, NODAL, NOS3, NUF2, NUSAP1, OCLN, OPTC, OSMR, OVOL2, P2RY2, PAWR, PDCD1, PF4, PF4V1, PIK3CD, PIM2, PKMYT1, PLAG1, PLAU, PLD2, PLSCR1, PLXND1, PRKCQ, PRKD2, PTAFR, PTTG1, RAB13, RAD51, RAD51AP1, RARRES2, RCC1, REST, RUNX3, RYR1, S100A10, SALL4, SDC4, SERPINB9, SERPINE1, SETSIP, SFRP1, SFRP2, SHC1, SINHCAF, SIX1, SIX4, SLC26A6, SLC2A4, SLC7A7, SLCO4C1, SMAD6, SPAG5, SPINK2, SYK, TEAD4, TEK, TFAP2C, TGFBR3, TIMELESS, TMPRSS4, TNFRSF10D, TNFSF15, TONSL, TRIM15, TRIM25, TRPV4, TUBA4A, UBE2C, VAV1, VILL, VWA2, WDR62, XIRP2, XRCC2, YAP1, ZIC2, ZWINT
Column: mmc2.xlsx-Table_S1B-Unnamed_43

Genes (212): ALX1, ANLN, APOBEC3F, BATF2, BCL2L12, BIRC7, BMP4, BORA, BRCA1, BRCA2, C3, CACNA1F, CALCA, CALCR, CAPG, CARD11, CAV1, CCL28, CCNB1, CCNB2, CCNE1, CD1D, CD300A, CD40, CD74, CD9, CDC20, CDC6, CDCA5, CDH3, CDH5, CDK1, CENPA, CENPF, CENPH, CENPN, CENPW, CFTR, CHEK1, CHTF18, CLDN7, CLEC4D, CNN2, COL1A1, COL6A5, CTHRC1, CTSH, CXCL12, CYP11A1, DDX60, DES, DNA2, DOCK2, DOCK8, DPEP1, DPP4, DSC2, E2F7, ECSCR, ELF3, EMP2, EPHA1, EPHB4, ERBB2, ESPL1, ESPN, EZR, FBLN1, FBN2, FCGR2A, FOLR1, FOXH1, FOXO1, G3BP1, GJA1, GJA4, GPSM3, GRHL2, GTSE1, H1-5, HASPIN, HEY2, HEYL, HLA-DPA1, HLA-DPB1, HLA-DQA1, HLA-DRA, HLA-DRB1, HLA-G, HSPA2, ICOSLG, IER3, IL17C, IL22RA1, IL23A, IL6, ITGA2, ITGB4, KANK2, KIF20B, KIFC1, KLK1, KNL1, LBP, LGR6, LIF, LITAF, LLGL2, LTBR, LYN, MAD2L1, MAP7D3, MEI4, MYH11, MYH14, MYL9, NAALADL1, NASP, NEK2, NFATC4, NKX3-1, NLRP12, NME3, NODAL, NOS3, NRK, NTF4, NUF2, NUSAP1, OPTC, ORC1, ORC6, OVOL2, P2RY2, PACSIN3, PAWR, PCNA, PDCD1, PDE6G, PDPN, PERP, PGR, PHLDB2, PIK3CD, PIK3R6, PIMREG, PKMYT1, PLA2G2A, PLAU, PLAUR, PLD2, PLK1, PLS3, PMAIP1, PRKCQ, PRKD2, PROM1, PSMB8, PTGS1, PTTG1, RARG, RARRES2, RASSF3, RCSD1, REST, RGN, RNF212, RREB1, RUNX3, SERPINA5, SERPINB4, SERPINE1, SERPINH1, SGO2, SHC1, SIPA1, SKA3, SLC2A4, SLC7A7, SMO, SNAI1, SPINT1, SPN, STIL, TBXA2R, TEAD3, TEK, TERF1, TGFBR2, TGFBR3, TIMELESS, TJP3, TLR3, TMPRSS2, TNFAIP8, TNFRSF10C, TNFRSF12A, TNFRSF8, TOP2A, TRIM25, TRPA1, TRPV4, UNG, USH1G, USP44, VAV1, VCL, VWA2, WNT16, XRCC2, ZBTB7B, ZIC5
Column: mmc2.xlsx-Table_S1B-Unnamed_44

Genes (208): ABCG2, AJUBA, APOBEC3B, ARAP1, ARL11, ASPM, ATP8B3, BMP4, BORA, BRCA1, BSND, BUB1, CALCA, CALD1, CARD11, CASP8, CCN2, CCNA2, CCNB1, CCNE1, CD1C, CD1D, CD34, CD4, CD74, CDC20, CDC6, CDH1, CDH3, CDH5, CDK1, CDK2, CDX4, CDYL, CENPK, CENPW, CKS1B, CLDN11, CLSPN, CMKLR1, CNMD, COL1A1, COL6A6, CRIP3, CXCL1, DES, DNMT3L, DOCK2, DSC3, DSCC1, DSG2, E2F7, E2F8, EAF2, EBI3, ECT2, EGLN3, EMX1, EPHA1, EPHB4, ERBB2, ESPN, F11R, F2RL1, FBLN2, FBN2, FCGR2A, FES, FGF4, FLT1, FOSL1, FOXA2, FOXH1, FOXM1, FZD5, GINS2, GJA5, GLI1, GPC3, GPC4, GTF2H2C_2, GTSE1, HAUS4, HESX1, HEY2, HFE, HHEX, HJURP, HLA-DPB1, HLA-DQA1, HLA-DQB1, HLA-DRB1, HLA-DRB5, HMCN1, HMGA1, HMGA2, HPN, HVCN1, ICAM1, IER3, IFITM2, IKBKE, IL18, IL23A, IL4R, IL6, ITGA5, ITGB1BP2, JAML, KDF1, KDR, KIF20B, KIF23, KLK5, KLKB1, KNTC1, KRT19, KYNU, LAMC3, LGR6, LMOD1, LYN, M1AP, MAD2L1, MCM8, MYLK, NCAPD2, NDC80, NFATC4, NFE2, NKX3-1, NLRP12, NLRX1, NME3, NODAL, NOS3, NTS, NUP37, NUSAP1, OCLN, ORC1, P2RX2, P2RY2, PAQR5, PAWR, PCNA, PDCD1, PF4, PGR, PIK3CD, PIM2, PKP1, PLA2G2A, PLAG1, PLAU, PLK1, PLSCR1, PODXL, POLR3G, PRDX1, PRKD2, PSMB9, PTAFR, PTPN6, PZP, RAD51, RASGRP4, RCC1, RCC2, REST, RGN, ROR2, RREB1, S100A11, SBSPON, SCN4A, SCN5A, SERPINB9, SERPINE1, SIGIRR, SIX1, SLC2A4, SPN, STIL, STXBP2, SYDE1, TBXA2R, TBXT, TCF7L1, TEX15, TGFBR2, TGFBR3, TMEM102, TNFRSF10A, TOP2A, TRDN, TRIM15, TRPV4, TSPYL5, TTK, USH1C, USP44, VWA2, VWF, WEE1, YAP1, ZBTB7B, ZWINT
Column: mmc2.xlsx-Table_S1B-Unnamed_45

Genes (201): A2ML1, ABRAXAS1, ADAMTS4, ANGPTL4, ANKRD1, ANLN, ANO1, AP1M2, ARL11, ARPC1B, ARTN, ASPM, AURKA, AURKB, B4GALT1, BRCA1, BRCA2, BUB1, BUB1B, C3, CA4, CALCA, CAPG, CASP6, CASP8, CAV1, CAVIN3, CCL26, CCN2, CCNB1, CD1D, CD300A, CD34, CD4, CD40, CD9, CDC20, CDC25C, CDC42EP5, CDCA3, CDH1, CDH3, CDK1, CDK2, CDX4, CFTR, CHAF1A, CHEK1, CHEK2, CHMP4C, CLEC4D, CLSPN, CMKLR1, CNMD, COL17A1, COL1A1, COL6A6, COL9A3, CTSH, CXCL12, CXCL3, CXCL6, CXCR2, CYBA, DBF4, DLGAP5, DNMT3B, DNMT3L, DSG2, E2F7, ENPP1, EPAS1, EPB41L2, EPHA1, ERBB2, ERBB3, ETS1, F11R, F2RL1, FA2H, FBLN1, FBXO43, FES, FOXA2, GAL, GINS3, GJA1, GJB2, GRHL2, GTSE1, HELLS, HJURP, HLA-DMA, HLA-DQA1, HLA-DQB1, HLA-DRB5, HLA-G, HMGA2, HPN, ID1, IDO1, IER3, IL17C, IL17RC, IL18, IL23A, IL4R, IL6, IQGAP1, IQGAP3, ITIH5, KDR, KIF14, KIF18B, KIF20A, LBP, LCK, LDHA, LGR6, LIF, MAP7D3, MELK, MIS18A, MPZL2, MYO1E, NCAPG, NCR1, NECTIN4, NFE2, NFKB2, NKX3-1, NLRP10, NODAL, NOS3, NPR1, NPY, ORC1, OSMR, OVOL2, P2RX2, P2RY2, PAWR, PDCD1, PERP, PF4V1, PIEZO1, PIF1, PIK3R6, PKP1, PLAU, PLD2, PLK1, PLSCR1, PODXL, POLD1, POU5F1, PRDX1, PRG2, PRKD2, PRSS35, PTGS1, RAB25, RCC2, RGN, RHBG, RHOD, RIPK4, RLN2, RYR1, SALL4, SCN5A, SCNN1A, SDC4, SERPINA5, SERPINE1, SETSIP, SFRP1, SIT1, SIX1, SIX4, SLC2A4, SMO, SPAG5, SPN, STIL, SYK, TBC1D10C, TBXT, TEAD4, TEK, TERF1, TJP2, TMPRSS4, TNFSF15, TNNC1, TRIP6, UACA, VILL, WNT16, YAP1, ZSCAN10
Column: mmc2.xlsx-Table_S1B-Unnamed_46

Genes (203): ADAMTS1, ANGPTL4, ANKRD1, ARPC1B, ASPM, AURKA, AURKB, B4GALT1, BHMT, BUB1B, C3, CA9, CACNA1F, CALCA, CAPN6, CARD11, CASP8, CAV1, CCL26, CCL28, CCNE1, CD1D, CD300A, CD4, CD40, CD70, CD74, CD9, CDC25C, CDCA5, CDH1, CDK1, CDK2, CDT1, CDX4, CDYL, CENPU, CER1, CFTR, CLDN11, CLDN3, CNN2, COL1A1, COL1A2, CRLF1, CTSV, CXCL1, CXCL12, CYBA, DNMT3B, DOCK5, DPEP1, DSC2, DSN1, DSP, E2F7, EBI3, EMILIN2, EPHA1, EPHB4, ERBB2, ERBB3, ETS1, EVPL, EXO1, FBLN2, FCGR2A, FGFR4, FLT3LG, FOXA2, FOXA3, GINS4, GJA1, GJA4, GMNN, GPC4, GPSM3, GRHL2, HESX1, HEY2, HLA-DPA1, HLA-DQB1, HLA-DRA, HLA-G, HMGA2, HTRA3, ICOSLG, IDO1, IL18, IL6, INPP5D, ITGA1, KDF1, KDR, KIF20B, KIF23, KLK1, KLK5, KNL1, KNTC1, KYNU, LITAF, LLGL2, LOXL2, LPO, LYN, MACC1, MICA, MLPH, MMP25, MYH14, MYL12A, NCR1, NFATC4, NFE2, NFKB2, NKX3-1, NLRP12, NMI, NODAL, NOS3, NPR1, NTF4, OIP5, OVOL1, OVOL2, P2RY2, PCNA, PDPN, PF4, PIK3CD, PIM2, PIMREG, PLA2G2A, PLAU, PLAUR, PLD2, PLK1, PLSCR1, PODXL, POLE2, POLQ, POLR3G, POU5F1, PRKCQ, PRKD2, PRRX2, PSMB8, PTAFR, PTPN6, PTTG1, RAD51AP1, RASGRP4, RBM47, RCC2, REST, RHBDL2, RHOD, ROR2, RREB1, RUNX3, SCNN1B, SERPINE1, SFRP1, SGO2, SHC1, SINHCAF, SIT1, SIX1, SLC47A1, SLC7A7, SLCO4C1, SMAD6, SOD3, SPINT1, SSH3, STIL, STRA6, SYCP1, SYK, TACSTD2, TCIRG1, TEAD3, TEK, TGFBR2, THEMIS2, TLR2, TNFRSF8, TNFSF15, TNNT2, TOP2A, TPX2, TRIM38, TRIP10, TRPV4, UBE2C, USH1C, VWA2, WDR62, WNT16, YAP1, ZC3H12A, ZIC2
Column: mmc2.xlsx-Table_S1B-Unnamed_47

Genes (209): ABCG2, ADAMTS1, ADAMTS20, ALX1, ANKRD1, ANLN, ARPC1B, BANK1, BORA, BST2, BTN1A1, C3, CA4, CACNA1F, CALCA, CALCR, CARD11, CASP6, CASP8, CAV1, CCNA2, CCNB1, CCNB2, CD300A, CD34, CD4, CD40, CD74, CD9, CDCA8, CDH1, CDH3, CDK2, CDYL, CENPA, CENPM, CENPN, CKS1B, CLDN10, CLDN4, CLSPN, CNN2, COL1A1, COL6A5, CRLF1, CSPG4, CTSH, CTSV, CTSZ, CXCL3, CXCL6, CYBA, DDX60, DHRS3, DIAPH2, DSG2, E2F8, EGLN3, EMP2, EMX1, EPCAM, EPHB4, ERBB2, ERCC6L, ERG, ERN2, ESPL1, ETS1, EXO1, F2RL1, FAM111A, FANCD2, FBN2, FES, FGF4, FLNA, FLT3LG, FZD5, GATA5, GATA6, GDF3, GJA1, GJA5, GJC1, H3C7, HHEX, HLA-DPB1, HLA-DRA, HLA-DRB1, HMGA1, HSPA2, ICOSLG, IL18, IL23A, IL6, INPP5D, IQGAP1, IQGAP3, IRAK3, ITGAM, ITPR2, KANK2, KIF20B, KIF23, KIF2C, KIFC1, KLK7, KLKB1, LCK, LSR, LYN, M1AP, MAP7, MAP7D3, MCM8, MICA, MLKL, MYH14, MYL9, NFE2, NHERF1, NKX3-1, NME3, NMI, NODAL, NOS3, NTF4, ORM2, OVOL2, P2RX2, P2RY2, PAWR, PCNA, PCOLCE, PCSK9, PDPN, PF4, PF4V1, PGR, PIEZO1, PIF1, PKP1, PKP3, PLA2G3, PLAG1, PLAU, PLK1, PLS1, PLSCR1, PLXND1, PMAIP1, PODXL, POU5F1, PRG2, PRKCQ, PSMB9, PTPN6, PTTG1, RAB25, RARG, RCC2, RFWD3, RIPK4, RMI2, ROR2, RRAS, RREB1, RYR1, S100A10, SCNN1A, SELENBP1, SERPINA5, SERPINB1, SERPINE1, SFRP1, SFRP2, SIGIRR, SLC16A5, SLC2A14, SLC2A4, SLC34A2, SLC7A2, SLC7A7, SMO, SOD3, SPN, SUSD2, SYK, TACSTD2, TBX3, TERF1, TGFBR2, TIE1, TJP2, TK1, TMC1, TNFAIP8, TP73, TRPV4, UBE2C, UCP2, UNG, VAV1, VCL, VIL1, WNT16, WNT3A, ZC3H12A, ZIC3
Column: mmc2.xlsx-Table_S1B-Unnamed_48

Genes (209): ABCG2, ADAMTS20, AJUBA, ANKRD1, APOBEC3D, APOBEC3H, ARHGEF5, ASF1B, ATP8B3, AUNIP, AURKA, AURKB, BAIAP2L1, BRCA1, CA9, CASP6, CASP8, CAV1, CCL26, CCN1, CCN2, CCNB1, CD1D, CD34, CD4, CD40, CD53, CDCA5, CDH3, CDK1, CDK2, CEACAM1, CENPA, CENPF, CENPH, CENPK, CHRNA9, CKS2, CLDN10, CLDN3, CLDN6, CLDN7, CLEC4D, CLSPN, CNN2, COL1A1, COL1A2, CTCFL, CTSV, CXCL12, CXCL5, CYBA, DLGAP5, DNMT3L, DOCK2, DPP4, DSG2, DSP, ECT2, EGLN3, ENO3, EPAS1, EPB41L2, EPCAM, ERBB2, ESCO2, ESPL1, F2RL1, FERMT1, FES, FOXM1, GATA5, GATA6, GDF3, GINS1, GINS4, GJA1, GJA4, GJB2, GPC3, GPSM3, GRHL2, H3C7, HERC5, HFE, HHEX, HLA-DQA1, HLA-DRA, HLA-DRB1, HLA-DRB5, ICAM1, ICOSLG, IKBKE, IL17RC, IL18, IL22RA1, IL23A, INPP5D, ITPR3, KDR, KIF14, KIF20B, KIF23, KLF1, KNTC1, LAMC3, LIF, LXN, LYN, MAD2L1, MAP7, MARVELD2, MICA, NFKB2, NID2, NKX3-1, NLRP12, NLRX1, NME3, NODAL, NOS3, NPR1, NTS, NUP37, NUSAP1, OAS3, ORC6, OVOL2, P2RX2, P2RY2, PAWR, PCNA, PDCD1, PDE6G, PF4, PF4V1, PGR, PHLDB2, PIEZO1, PIK3CD, PIK3R6, PLA2G2A, PLA2G3, PLAU, PLAUR, PLEK2, PLK1, PLS3, PODXL, POLE2, POU5F1, PPP1R13L, PRIM2, PRKCQ, PRKD2, PRSS35, PSMB8, PTAFR, PTK6, PTPN6, PTTG1, RAB13, RASGRP4, RECQL4, RGN, ROR1, RREB1, RUNX3, SACK1D, SCN4A, SCNN1B, SCNN1G, SDC4, SERPINB3, SERPINE1, SFRP1, SH2D2A, SIGIRR, SIT1, SIX4, SLCO4C1, SOX17, SPINT1, SPN, STIL, SYCP1, TEK, TERF1, TEX19, TGFBR2, THEMIS2, TIE1, TIMELESS, TLR2, TMEM102, TNFRSF1B, TP73, TRIM6, TRPA1, TRPV4, TTK, UACA, UBE2C, USP44, VAV1, VWF, WNT3A, ZFP42, ZWINT
Column: mmc2.xlsx-Table_S1B-Unnamed_49

Genes (200): ADAMTS1, ANKRD1, ASPM, AURKA, AURKB, C1R, C1orf210, C3, CALCA, CARD11, CASP10, CASP8, CAV1, CCL26, CCNA2, CCNB1, CD1C, CD4, CD40, CD74, CD9, CDC6, CDCA5, CDH1, CDH3, CDK1, CDK2, CENPA, CENPF, CENPI, CFTR, CHEK2, CLCNKB, CLDN23, CLDN4, CLDN6, CLDN7, CMKLR1, COL1A1, CR2, CRYGD, CTSC, CTSH, CXCL12, CYBA, CYP11A1, DNMT3L, DOCK5, DPP4, E2F7, EBI3, EMP2, ENPP1, EPB41L2, EPHA1, ERBB2, ESPN, F2RL1, FAM3B, FBLN1, FGFBP1, FGFR4, FLT3LG, FOLR1, FOXA2, FOXH1, GATA6, GJA1, GJA5, GJC1, GLI1, GNA14, GUCA1A, HCK, HEY2, HFE, HLA-DQB1, HLA-DRB1, HLA-DRB5, HLA-G, HMGA2, HMGN5, HTRA3, ICOSLG, ID1, IDO1, IKZF3, IL17C, IL4R, IQGAP3, IRF4, JAML, KANK2, KIF14, KIF20A, KIF20B, KLK7, LBP, LLGL2, LYN, MAP7, MCM10, MEI4, MICA, MIS18A, MIS18BP1, MYH14, MYL9, MYOCD, MYOZ1, NCAPD2, NFKB2, NHERF1, NKX3-1, NMI, NODAL, NOS3, NPR1, NTS, NUF2, ORC6, OSMR, OVOL2, P2RY2, PAWR, PCLAF, PF4V1, PIK3R6, PKMYT1, PLA2G3, PLAU, PLD2, PMAIP1, POLD1, POU5F1, PRDM1, PRDX1, PRKCH, PRKCQ, PRKD2, PROK2, PRRX2, PSMB9, PTAFR, PTTG1, RAPSN, RARG, RASGRP4, RCC1, RCSD1, REST, RGN, RHBDF2, RHOD, RNF212, ROR2, RUNX3, RYR1, SCN5A, SCNN1G, SDC4, SERPINA5, SERPINB4, SFRP1, SFRP2, SHC1, SIX1, SLC16A5, SMO, SOX15, SPN, ST14, STIL, SUSD2, SYK, TCF7L1, TEK, TERF1, TERT, TESMIN, TFPI2, TGFBR3, THEMIS2, TJP2, TJP3, TLR2, TLR3, TNFRSF8, TRAIP, TRDN, TRIP6, TSPYL5, TWIST2, TYMS, UCP2, VWA2, WDHD1, WNT3A, XRCC2, ZFP42
Column: mmc2.xlsx-Table_S1B-Unnamed_50

Genes (198): ADAMTS1, ALX1, ANLN, APOBEC3C, ARL11, ARTN, B4GALT1, BATF2, BIRC7, BNC1, C1RL, C3, CALCA, CALCR, CAPG, CASP10, CAV1, CCL26, CCN1, CCN2, CCNB1, CCNB2, CCNE1, CCR8, CD1C, CD1D, CD33, CD4, CD40, CD53, CDA, CDC20, CDC25C, CDCA3, CDH1, CDK1, CDK2, CENPA, CENPF, CENPW, CER1, CHEK1, CHEK2, CKAP2L, CLDN19, CLDN3, CLDN7, CNN1, COL1A1, COL1A2, COL9A3, CR2, CRB3, CSPG4, CST1, CTHRC1, CTSV, CTSZ, CXCL12, CYP11A1, DLGAP5, DNMT3B, DOCK2, DOCK5, EAF2, EPHB4, ERBB2, ESPL1, EXO1, F11R, F2RL1, FBLN1, FBLN2, FES, FLNA, FLT1, FLT3LG, FZD5, GAL, GINS2, GJA5, GJB2, HAPLN3, HFE, HHEX, HLA-DMA, HLA-DRA, HLA-DRB5, HLA-G, HPN, HPSE, HSD11B2, ID1, IL23A, IL4R, IL6, INPP5D, JAML, KIF20B, KLF1, KLK5, LCK, LHX8, LYN, MAD2L1, MICA, MYL12A, NCAPG, NCAPG2, NDC80, NEXN, NID1, NKX3-1, NLRP12, NODAL, NOS3, NPR1, NTF4, OPTC, P2RY2, PAPLN, PCK2, PCOLCE, PDLIM1, PF4, PGR, PIK3CD, PKP3, PLA2G3, PLK1, PLXND1, PODXL, POLE2, PRIM2, PRKCH, PRKD2, PSMB8, PTPN6, PTTG1, RAD51AP1, RARG, RARRES2, RBM47, RCC1, RCC2, RCSD1, RHBG, RHOD, RIPK4, RNF212, ROR2, RRM2, RSPO1, RUNX3, S100A4, SDC4, SEMG1, SERPINB1, SERPINE1, SETSIP, SFN, SFRP1, SIGIRR, SIX1, SKA1, SMO, SOD3, SPN, SSTR5, STIL, STXBP2, SYDE1, SYT10, TACSTD2, TBC1D10C, TERT, TEX15, TGFBR2, TGFBR3, TJP3, TLR2, TLR3, TMEM102, TNFRSF8, TNNC1, TOM1L1, TOP2A, TRIM6, TRPA1, TRPV4, TYMS, UGT3A1, UGT8, VAV1, WEE1, YAP1, ZBTB7B, ZFP42
Column: mmc2.xlsx-Table_S1B-Unnamed_51

Genes (195): ADAMTS1, AJUBA, ANKRD1, ANLN, APLF, APOBEC3B, ARAP1, ASPM, AURKA, CA3, CALCA, CARD11, CASP6, CASP8, CAV1, CCL26, CCNB2, CCNE1, CD1D, CD33, CD34, CD40, CD74, CDC20, CDC25C, CDCA5, CDK1, CDT1, CENPA, CENPF, CENPM, CFTR, CHEK1, CHMP4C, CLDN11, CLDN7, CMKLR1, CNMD, CNN2, COL17A1, COL1A2, CR2, CSPG4, CST6, CTCFL, CTSH, CTSV, CXCL12, CXCR2, DBF4, DOCK2, DOCK5, DSC2, E2F1, EAF2, EBI3, EMP2, ENPP1, ERBB2, ERBB3, ESPL1, F11, FBLN1, FBN2, FBXO43, FES, FGFBP1, FLNA, FLT1, FLT3LG, FOLR1, FOXH1, FREM2, GAL, GATA6, GCNT1, GINS1, GJA1, GJC1, GRHL2, HELLS, HERC5, HES3, HFE, HJURP, HLA-DMA, HLA-DOA, HLA-DQB1, HLA-DRB1, HLA-G, HMX2, ICAM1, ICOSLG, IDO1, IKBKE, IL17C, IL18, IL21R, IL6, IQGAP3, IRAK3, ITGA1, ITGAD, KANK2, KNL1, KNTC1, KYNU, LCN2, LOXL2, LYN, MAP7, MARVELD2, MIS18A, MYL9, MYOCD, NCAPG2, NHERF1, NID2, NLRX1, NOS3, NR6A1, NTF4, OAS3, OPTC, ORC1, OVOL1, OVOL2, P2RX2, P2RY2, PCNA, PF4, PF4V1, PIK3R6, PIM2, PLA2G3, PLAG1, PLAU, PLSCR1, PODXL, POU5F1, PRKCQ, PRKD2, PRM1, PROCR, PROK2, PROM1, PSMB8, PSMB9, PTAFR, PTBP1, PTPN6, RAB13, RAD51, RASGRP4, RCC1, RCC2, RECQL4, ROR2, RUNX3, SCNN1A, SERPINB3, SERPINH1, SFRP1, SFRP2, SIGLEC6, SIX1, SIX4, SKA1, SLC2A14, SLC7A2, SLC7A7, SMO, SPN, SYCP1, SYK, TBXA2R, TEK, TERF1, TEX15, TGFBR3, TMEM102, TNFRSF8, TNFSF15, TNNT2, TP73, TRIM6, TRIP10, TRPV4, TUBD1, UACA, UNG, VASP, WEE1, WNT16, XIRP2
Column: mmc2.xlsx-Table_S1B-Unnamed_52

Genes (192): ADAMTS1, ADM2, AJUBA, ANLN, AP1M2, APOBEC3B, ASPM, BANK1, BMP4, BORA, CA9, CAPG, CAPN13, CARD11, CASP6, CASP8, CAV1, CCL28, CCN2, CCNA2, CD33, CD34, CD4, CD74, CDCA2, CDCA3, CDH1, CDK1, CDK2, CENPF, CENPN, CER1, CHEK1, CHMP4C, CKS1B, CLDN11, CLDN7, CNN2, COL1A1, COL1A2, CR2, CRLF1, CSRP2, CTCFL, CTSV, CXCL6, CYP11A1, DBF4, DDB2, DLGAP5, DOCK2, DPP4, DSG2, DSN1, E2F1, E2F8, EBI3, EPAS1, EPB41L2, ESPL1, ETS1, EVPL, F2RL1, FBLN1, FLNA, FOXD1, GATA6, GC, GINS1, GPATCH4, GPC3, GPR143, HAPLN4, HCK, HERC5, HEYL, HLA-DMA, HLA-DPA1, HLA-DQA1, HLA-DQB1, HLA-DRB1, HLA-DRB5, HPN, HPSE, ICAM1, ICOSLG, ID1, IDO1, IL15RA, IL22RA1, IL23A, IL4R, IL6, IRF8, ITGA2, ITGAM, ITGB4, JAML, KIF14, KIF20B, KIF23, KIF2C, LDHA, LRIG3, M1AP, MICA, NCAPH, NEXN, NLRP2, NODAL, NPR1, NPY, NTS, NUP37, OIP5, ORM2, OSMR, OVOL1, P2RX2, PAPSS2, PAWR, PCNA, PF4V1, PGR, PHLDB2, PKP1, PKP3, PLA2G3, PLAU, PLAUR, POLQ, PRKCH, PRKCQ, PRKD2, PROCR, PSMB9, PTGS1, PTK6, RARG, RCC1, RECQL4, RFWD3, RGN, RIPK4, ROR2, RUNX3, S100A11, SACK1D, SBSPON, SCN5A, SCNN1A, SERPINB3, SERPINB9, SERPINE1, SFN, SFRP2, SGO2, SHC1, SIT1, SIX4, SLC22A2, SLC2A4, SLC34A2, SNAI1, SPN, SSH3, SSTR5, ST14, STIL, TACC3, TCIRG1, TEAD4, TEK, TESMIN, TGFBR2, TNFRSF12A, TNNC2, TOP2A, TRIP6, TRPA1, TRPV4, TSPYL5, TTK, TWIST2, UBE2C, UCP2, VAV1, VCL, WNT3A, ZC3H12A, ZC3HAV1, ZFP42
Column: mmc2.xlsx-Table_S1B-Unnamed_53

Genes (186): A2ML1, ADAMTS1, ADAMTS16, ADAMTS20, ADM2, AJUBA, ANKRD1, ANLN, ARHGEF19, AURKB, B4GALT1, BCL2L12, CAPN6, CASP10, CASP6, CASP8, CAV1, CCNA2, CCNB1, CCNB2, CD1C, CD300A, CD4, CD40, CD9, CDC20, CDH5, CDK1, CDK2, CDT1, CDYL, CENPH, CENPK, CHAF1A, CHEK1, CHMP4C, CHRNA9, CIDEB, CLDN11, CLRN1, CR2, CSPG4, CTHRC1, CTSH, CTSV, CXCL5, CXCL6, CXCR2, CYP11A1, DNMT3B, DOCK2, DPPA4, DSC2, DSP, E2F7, E2F8, EMP2, EPHA1, ERCC6L, ESPL1, ETS1, F11R, FANCI, FBLN1, FBXO43, FEN1, FERMT1, FLNA, FLT1, FOSL1, FOXL2, GJA1, GRHL2, H3C7, HAUS4, HAUS8, HCLS1, HLA-DOA, HLA-DPB1, HLA-DQB1, HLA-DRB5, HLA-G, HMGA2, HPSE, HSD11B2, HSH2D, IFITM3, IKBKE, IL17RC, IL18, IL21R, IL23A, IL6, INPP5D, IQGAP3, IRF8, ITGA2, ITGA5, ITGAX, KANK2, KIF20B, KLF1, KNTC1, LCK, LMOD1, LRAT, M1AP, MAP7, MARVELD3, MELK, MPZL2, MYL12A, NCAPD2, NDC80, NHERF1, NLRX1, NOS3, NUSAP1, PAWR, PCNA, PCSK9, PDCD1, PDE6G, PDPN, PGR, PIEZO1, PIK3CD, PIK3R6, PLA2G2A, PLK1, PLSCR1, PLXND1, PPP1R13L, PRDM14, PRKCH, PRKCQ, PSMB8, PTAFR, PTGS1, PTPN6, RARG, RARRES2, REST, RFWD3, RGN, RLN2, RNF212, ROR2, SACK1D, SERPINB3, SERPINB4, SERPINB9, SERPINE1, SFRP1, SFRP2, SIGIRR, SIGLEC6, SINHCAF, SLC39A4, SLC7A7, SPAG5, SPINT1, SPN, SYK, TBXT, TEAD4, TEK, TERF1, TERT, TESMIN, TJP2, TLR3, TNFRSF8, TNNC1, TRAIP, TRPA1, TTLL6, UACA, UBE2C, UCP2, UGT8, UNG, VAV1, WNT16, XIRP2, ZWINT
Column: mmc2.xlsx-Table_S1B-Unnamed_54

Genes (190): ABCG2, ANGPTL4, AURKB, BATF2, BRCA2, C1orf210, CALCA, CASP10, CASP8, CAV1, CCN2, CCNB1, CCNE1, CCR8, CD1D, CD2AP, CD33, CD34, CD40, CD53, CD72, CD9, CDC6, CDH1, CDH5, CDK1, CDX4, CENPA, CENPM, CHEK1, CHTF18, CLEC4D, CLEC7A, CLIC6, CMTM7, COBL, COL1A1, CSPG4, CTSC, CTSH, CTSV, CXCL12, CXCL5, CXCL6, CYBA, DDX39B, DLGAP5, DNMT3B, DPEP1, DPP4, DSC3, DSCC1, DSG2, E2F1, EBI3, ECT2, ENPP1, EPAS1, EPHA1, ERBB2, ERCC6L, EXO1, F11R, F2RL1, FAM3B, FEN1, FERMT1, FGFBP1, FLNA, FOLR1, FREM1, GAL, GATA6, GC, GFAP, GJA1, GJC1, GPC4, HASPIN, HELB, HEYL, HFE, HLA-DPA1, HLA-DQA1, HLA-DRB1, HLA-G, HSD11B2, HSPG2, ICAM1, ICOSLG, IDO1, IFI30, IFITM3, IKZF3, IL18, IL4R, IL6, INPP5D, IRAK3, ITGA5, ITGAD, ITGB4, JAML, KDR, KIF14, KIF23, KLK7, LIF, LTBR, LYN, MICA, MYOCD, NCAPD2, NCAPH, NEXN, NHERF1, NLRP10, NLRX1, NPR1, NTS, NUP37, OVOL1, OVOL2, PAQR5, PARPBP, PAWR, PDPN, PERP, PF4, PIF1, PIK3R6, PKLR, PKP1, PLAG1, PLAU, PLAUR, PLD2, PLK4, PRDX1, PRKCH, PRKCQ, PRKD2, PRM1, PSMB9, PTAFR, PTK6, PTPN14, PTPN6, PTTG1, RARRES2, RCC1, RHOD, RRAS, RUNX3, SCN5A, SCNN1A, SEMG1, SERPINE1, SERPINH1, SFRP1, SGO2, SHC1, SINHCAF, SIT1, SIX4, SMO, SOX17, SPAG5, SPINK1, SPN, SYK, SYNE4, TEK, TERF1, TGFBR3, TJP2, TLR2, TMEM102, TNFRSF8, TNNT1, TOP2A, TP73, TRABD2A, TRIP6, TRPV4, TTLL6, UNG, VCL, WNT3A, XRCC2
Column: mmc2.xlsx-Table_S1B-Unnamed_55

Genes (183): ADAMTS20, AIF1L, AJUBA, ANLN, AP1M2, APOBEC3B, APOBEC3H, ASPM, B4GALT1, BORA, CARD11, CASP6, CAV1, CAVIN3, CCL26, CCN2, CCNA2, CCNB1, CCNE1, CD33, CD34, CD40, CD70, CD74, CD9, CDC20, CDC6, CDCA5, CDH3, CDK1, CENPF, CENPM, CENPU, CER1, CFTR, CHEK1, CLDN7, CMKLR1, COL1A2, CRB3, CRIPTO, CTSH, CXCL12, CXCL5, CXCL6, DAZL, DLGAP5, DNA2, DNMT3L, DOCK2, DOCK8, DPP4, DSC2, DSC3, DSP, DTL, E2F7, ECT2, EME1, EMP2, EPHB4, ESCO2, F11R, F2RL1, FAM3B, FBLN1, FCRL5, FLT1, GAL, GFAP, GIP, GJA5, GLI1, GPC3, GPX2, GRHL2, H2AZ1, HCK, HERC5, HLA-DMA, HLA-DPB1, HLA-DQB1, HLA-DRB5, HMGA2, HPN, ICAM1, ICOSLG, IDO1, IL18, IL23A, IL4R, IL6, ITGA2, ITGAM, ITGB4, JAML, KANK2, KDR, KIF14, KIF18B, KIFC1, KNL1, LIF, LYN, MARVELD3, MBNL3, MELK, MYH14, MYL12A, MYO5C, MYOCD, NANOG, NCAPG, NEXN, NFATC4, NLRP12, NMI, NTF4, NUF2, NUP37, P2RX2, P2RY2, PAWR, PCNA, PF4, PF4V1, PIF1, PKMYT1, PLA2G2A, PLAU, PLAUR, PLD2, PLEKHG4, PLK1, PRKCQ, PRM1, PSMB8, PTAFR, PTTG1, RAD51, RARRES2, RBM47, RNF144B, RUNX3, SCNN1B, SERPINB9, SERPINE1, SERPINH1, SFRP1, SFRP2, SHC1, SIGIRR, SIGLEC6, SLC16A1, SLC34A2, SNAI1, SPINK2, SPINT1, STIL, STXBP2, SUSD2, TBC1D10C, TBXT, TERF1, TLR2, TMEM102, TNFAIP8, TNFRSF12A, TNNT2, TOM1L1, TPX2, TRDN, TRIM6, TTK, UACA, UGT8, UNG, VASP, VAV1, WNT3A, ZFP42, ZIC3, ZWINT
Column: mmc2.xlsx-Table_S1B-Unnamed_56

Genes (185): ALX1, ANGPTL4, APLF, APOBEC3G, B4GALT1, BAIAP2L1, BIRC7, CALHM1, CASP6, CASP8, CAV1, CCNA2, CCNB1, CCNE1, CD300A, CD34, CD4, CD40, CD53, CD72, CD74, CD79B, CDC20, CDC6, CDH1, CDH5, CDK1, CDK2, CDX4, CENPA, CENPN, CENPU, CHEK2, CKS1B, CMKLR1, COL16A1, COL1A1, CRIP3, CTSH, CXCL12, CXCL5, CXCR2, CYBA, CYP11A1, DPEP1, DSCC1, DSG2, E2F1, E2F7, EPAS1, ERBB2, F11, F2RL1, FANCA, FCGR2A, FCRL5, FGFBP1, FGFR4, FLT1, FOLR1, FREM2, FZD5, GJA1, GLI1, GPATCH4, GPSM3, HES3, HLA-DOA, HLA-DQA1, HLA-G, HMGA2, HSPA1A, HSPA2, HTRA4, ICAM1, ID1, IDO1, IL15RA, IL17RC, IL18, IL23A, IL6, IQGAP3, IRF4, ITGAX, JAML, KDR, KIF20B, KIF23, KIF4A, KLK5, LAMC1, LBP, LCK, LIF, LIN28A, MAMDC2, MIS18BP1, MLPH, MYO5C, MYOCD, NDC80, NEXN, NFE2, NID2, NLRP12, NLRP2, NLRX1, NUF2, NUP37, NUSAP1, OCLN, OPTC, OVOL2, PAWR, PCOLCE, PDPN, PF4, PHACTR2, PIK3CD, PIK3R6, PIMREG, PLAC8, PLAU, PLD2, PLEKHG3, PLK4, PLS1, PLSCR1, PMAIP1, PRKD2, PSMB9, PTPN6, RAB13, RAD51, RARG, RFWD3, RGN, ROR2, RREB1, RUNX3, S100A1, S100A10, SCNN1G, SERPINE1, SHC1, SIGLEC6, SINHCAF, SIX1, SKA1, SKA3, SLC26A8, SLC39A1, SLCO4C1, SOX15, SPAG5, SPINT1, SPN, STIL, SUSD2, SYCP1, SYDE1, SYK, TBX3, TBXA2R, TCF15, TEK, TEX15, TGFBR2, TLR3, TNFRSF12A, TNFRSF1B, TNFRSF8, TOM1L1, TPM2, TRIM38, TRPV4, UCP2, UGT3A1, USH1C, VASP, VIL1, YAP1, ZBTB7B, ZFP42
Column: mmc2.xlsx-Table_S1B-Unnamed_57

Genes (180): ADAM33, ADAMTS1, ADAMTS16, AIF1L, ANO1, ARPC1B, ASPM, AURKB, BANK1, BCAM, CASP8, CAV1, CCN2, CCNB1, CCNE1, CD1D, CD34, CD4, CD40, CD70, CD74, CDC20, CDC6, CDH3, CDK1, CECR2, CENPF, CER1, CHAF1A, CHEK1, CHMP4C, CIDEB, CLDN11, CLDN4, CLEC7A, CNN1, CNN2, COBL, COL1A1, COL1A2, CRB3, CTSC, CTSH, CXCL12, CXCL6, CYBA, CYP11A1, DDB2, DHRS3, DIAPH2, DLGAP5, DOCK5, DSCC1, DSP, E2F8, EBI3, ECT2, EGLN3, EMP2, EPHA1, ERBB3, EZR, F13A1, F2RL1, FES, FGFBP1, FGFR4, FLT1, FOXO1, FZD5, GAL, GATA6, GCNT4, GINS4, GJC1, GRB7, HCK, HDAC1, HERC5, HES3, HEY2, HEYL, HLA-DPA1, HLA-DQB1, HLA-DRA, HMGA1, HMGA2, HSD11B2, HSH2D, IDO1, IL18, IL23A, IL4R, IL6, IQGAP3, IRAK3, ITPR2, KDR, KIF14, KIF15, KIF18B, KLK7, KLKB1, LCK, LCN2, LGR6, LOXL2, LRIG3, LYN, MAD2L1, MELK, MICA, NANOG, NCAPG2, NCAPH, NECTIN4, NHERF1, NLRP12, NPFFR2, OPTC, P2RY2, PAQR5, PAWR, PCNA, PDPN, PERP, PLA2G2A, PLAC8, PLD2, PLK1, PLS1, PLSCR1, PMAIP1, POLD1, PRKCH, PRKD2, PSMB8, PTAFR, PTPN6, RARG, RARRES2, RASGRP4, RCC2, REST, RGN, RUNX3, SERPINE1, SFN, SFRP1, SIT1, SIX1, SLC16A1, SLC7A2, SMC4, SPAG5, SPINT1, SPN, STEAP1, STIL, SYK, TEK, TERF1, TESK2, TGFBI, TGFBR2, TIMELESS, TJP3, TNFAIP8, TNFRSF8, TOP2A, TP73, TRIM38, TRPV4, TTK, UNG, VAMP5, VAV1, VCL, WNT3A, ZFP57
Column: mmc2.xlsx-Table_S1B-Unnamed_58

Genes (177): ACSM3, ALX1, ANLN, ARHGEF19, ASPM, AURKA, C1orf210, CARD11, CASP10, CCN2, CD1D, CD300A, CD33, CD4, CD40, CD53, CD72, CD74, CD79B, CD9, CDC25C, CDCA2, CDCA8, CDH1, CDK1, CDK2, CENPI, CENPM, CHEK2, CHST4, CNMD, CNN2, COBL, COL18A1, COL1A1, COL9A1, CR2, CRLF1, CTHRC1, CXCL12, CXCL5, CYBA, DAZL, DDX60, DES, DNMT3L, DOCK2, DOCK8, DSP, E2F1, E2F7, E2F8, ECT2, ELF3, EMP2, EPB41L2, EPHB4, ETS1, FAM111A, FBLN1, FES, FLT1, FOLR1, GATA5, GATA6, GC, GCNT1, GDF3, GNGT2, GPSM3, GRHL2, GSTM5, HCK, HFE, HLA-DMA, HLA-DPA1, HLA-DPB1, HLA-DRB1, HNF4G, HSPA2, ICAM1, ICAM2, ICOSLG, IDO1, IFITM3, IKBKE, IL23A, IL6, INPP5D, IRF4, ITGA2, ITPR2, IZUMO1, KDR, KIF14, KIF23, KLK5, KLK7, KNTC1, LBP, LIF, LRAT, LTBR, LYN, MAD2L1, MAP7, MCM10, NCAPG, NCR1, NHERF1, NKX3-1, OCLN, ORC1, OVOL1, P2RY2, PAQR5, PAWR, PCNA, PDPN, PF4, PLA2G3, PLAAT4, PLAU, PLEK2, PLK1, PLSCR1, PMAIP1, POLE2, PRKCQ, PROK2, PRSS22, PSMB8, PSMB9, PTPN14, PTPN6, RECQL4, RGN, RREB1, SACK1D, SDC4, SERPINA5, SERPINE1, SFN, SFRP1, SFRP2, SH2D2A, SIGIRR, SIX1, SLC39A1, SLC52A3, SMO, SOX17, SPINK1, ST14, STRA6, SYK, TACC3, TACSTD2, TAGLN, TEK, TLR2, TNFRSF8, TNNC2, TPX2, TRAIP, TRIM15, TRIM38, TRIM6, TRPV4, TTK, UACA, USP44, VAV1, VWF, WNT3A, ZBTB7B, ZC3H12A
Column: mmc2.xlsx-Table_S1B-Unnamed_59

Paper: PMC5236011 (part 10 of 14)
